Paper: PMC7756899
Source: Rummagene, which extracts columns of genes from supplementary tables. Genes are given as human symbols even where the study used another organism, and not in the table's order.

Column: LSA-2020-00882_TableS1.xlsx-undruggables-Source_Gene
Genes (14): APP, MYC, LDLR, NFE2L2, NFKB1, PPP2CA, BACE1, KLF4, KRAS, MSTN, TGFB1, HIF1A, CFTR, PSEN1

Column: LSA-2020-00882_TableS1.xlsx-undruggables-Target_Gene
Genes (812): NDUFB11, SLCO1C1, MYLIP, PDILT, CTSW, TTC39A, SPDYE16, COL4A6, SERPINE1, DLAT, MTOR, PIK3CB, CCL3, ZNF614, ZNF496, CTTNBP2, UBE2J1, C11orf52, MIOS, AGAP1, NIBAN1, CDYL, UMOD, YIPF1, ABCA7, PUM3, MT1HL1, CCDC6, FKTN, LCN6, STT3A, SLCO1B3, CKS1B, LAMTOR5, SLC31A1, TNKS2, FKBPL, GIMAP7, RGPD4, SASS6, PROB1, BCAR1, BIRC2, GPM6A, CCSER1, BACC1, HADHB, WNK1, ERVV-2, NR1H2, ANO3, PIGG, SAMD4B, CRACR2B, ERGIC3, MYB, GCLC, ANAPC1, ZNF395, SACK1G, SF1, PIGP, MTPAP, CCDC112, C6orf136, CTTNBP2NL, CAPZA2, FBXO30, ZNF227, GPR15LG, MRPS33, PCM1, EMP1, DMRT1, PSMA4, EEFSEC, AIFM1, ST8SIA4, TLN2, TMEM245, IFNLR1, CHMP4B, SHROOM1, DIO2, SLC25A36, MB, RUNX1T1, PARP15, TAPT1, GDPD3, ZNF19, KRABD2, ALPL, CHFR, PPP2R2A, OR4P4, SAMD14, PRRG2, GDI2, GTF2F1, ATF5, IKZF1, TUBB4B, EPHB6, NAGLU, SLC2A2, GATA3, UGT3A1, SLC75A1, MMD, FOSL1, LSM5, PYGO1, AKAP11, ZNF232, TTC3, ARL13B, IGSF3, PARP8, PUM1, CERS6, MNS1, PIGS, SLC35B3, TES, TUT7, ERO1A, TMEM247, INTS9, ADGRE2, ERICH4, PPIF, PIN1, NUP210, ERRFI1, CCDC25, COLEC11, VPS37A, KRT20, ROBO3, UQCRB, METTL1, ALG8, ZNF578, ORC6, CSTPP1, MTHFD2L, IL1RAPL1, MINDY3, HYPK, BUB3, TUBA1B, PPP4R4, SLC38A7, RABIF, APH1A, HERPUD1, MKKS, GPKOW, SMARCE1, ZNF716, ZNF585A, NT5DC3, ESM1, TIGD5, PLAC9, GRHL2, PIM2, OTOA, CACNA1G, SBNO2, MLST8, AIRIM, PAFAH1B2, MKRN2OS, OR5F1, USP45, MTA2, LTA4H, CAPN10, ATP5MC3, LOC102723475, IRF4, OR5P2, TNFRSF10A, RRP1, UBLCP1, FBXO42, PRDM1, ALG3, FUT2, MRPL48, WASHC5, LCMT1, DYNC1LI2, ETS2, PIPOX, DHX38, NCSTN, ATP5MC1, GPX3, CLEC4A, BECN1, EGLN1, MSI1, SNRPB2, GPC5, MINPP1, TCF7L2, PSMG1, AP2S1, ADK, VASP, SCAP, NECTIN2, SKA1, NCKAP1, SPRR1B, KAT14, NFIC, HSPB3, ALOX15B, NPC2, TUSC1, DSCAM, ZNF404, IGFBP2, LRRFIP2, TAMM41, NTMT1, FBXO27, ARMC1, PAN2, PAWR, PKP2, CALML3, MACROD1, NPC1, CETN2, LILRA5, ANKRD7, BTK, IKZF3, NCOR1, FLII, TBX22, ZNF669, ZNF280A, CHRNB2, SUCO, ERG, KPNA5, ZNF296, HIPK4, KNDC1, FUOM, PTPN12, EMX1, ZNF735, PDE4A, ALKBH3, HS6ST2, ZNF189, TOGARAM1, IGIP, UPK1B, CTNNB1, GALNTL6, MITF, EME2, DDX39B, SELENOV, MSRB1, ZNF701, TCF3, RPP25L, ADGRL1, ADRA2A, MARK3, CDH23, POGLUT3, ELSPBP1, PCDH10, CCL4L2, MAST3, TFAP2B, EPAS1, BCAM, FXYD2, DLG5, NRCAM, HILPDA, OR13D1, HDAC2, MORC4, RPS10, SYNGR2, SERPING1, CYB561, WDR46, MPHOSPH9, G6PC3, PABPC1L, ATXN7L3, ADCY4, TMSB4X, LMF1, BCR, ICAM3, SALL3, CYLD, SIGIRR, LCLAT1, SMCO2, DRC10, VAMP5, EPN1, OR2A25, L3HYPDH, PCGF3, SERP2, CHRDL2, NAGK, DENND4C, PPP1R3A, DEFB119, GPD1L, ANGPTL8, KIRREL2, SIGLEC14, GJA5, ARPP19, OR5D14, C5AR1, BRAT1, CYB5R4, PCGF5, RELB, ARRDC3, INAFM1, ALG12, C5orf15, GALNT11, VHL, B3GALT1, IKBKB, CFAP90, PNMA8B, CSNK2A3, STX5, TMEM41A, LAS1L, TRAP1, DCTN6, TLCD2, TPD52L1, MEPCE, SEC22A, DYNC1I1, MAX, RAD21, TOMM40, CSMD1, NYNRIN, SCGB3A1, BICC1, PAK1, KANK1, PSMD14, RASL12, SGO2, EHD2, MRPS15, SECTM1, PDK1, NCAM2, SRPX, PPP2CB, SLC35B2, PITX3, RASGEF1B, SLC33A1, GSTM1, ZNF555, SEC61A1, ITGAL, FUT7, HOXD10, ST3GAL6, SLCO1B1, NRN1L, SV2A, CCND2, NDUFV2, MTREX, GHRL, GSS, RECQL, SPIN3, GBP6, ZNF253, OSGEPL1, ME1, RTL8C, INSL6, PACC1, SPX, TLR6, HNRNPM, NUF2, PIGL, VTN, PCDHA1, ADSS2, KLHL2, MAP3K2, HBG2, TMEM237, INO80B, ZCCHC10, GANAB, TXN, TRIM16, TRAF3, ABCG1, OR7A5, FUT6, CDK6, SLAMF7, CUL1, GRID2IP, TRAPPC13, OR10H1, HTR1A, PRKX, ANXA9, ADPGK, ABHD5, ATP6V1G1, SLC35G1, WDR73, TCF12, BORCS8, LDLRAP1, OR51M1, OR6C4, ERP44, GPR146, CWC22, OSBP2, PSTK, UBE2V2, TRAPPC3, ACP7, SLC44A1, TMEM63B, ARLN, FMN1, OR13G1, SSR2, RND3, PKNOX1, RSAD1, RHOA, TM9SF2, IL17RB, TCEAL2, CENPF, HOOK2, SMPDL3A, RSAD2, C6orf62, MXD3, KRTAP9-1, PPP2R1A, ECD, TMC6, CENPX, PDE9A, MRPL21, ARNT, DDIT4, ZFPM1, TAS2R9, RAF1, PLXNA3, ZP3, FBXW7, SLC25A21, RRM1, PRX, NEK4, ZNF653, ATP6V0A2, XYLT2, POLR3F, NXT1, QTMAN, CYB5B, MYCN, PCSK7, XPNPEP1, PDCD10, VCX3A, TBC1D24, EXOSC6, GOLGA6L10, CCR2, CXorf66, ADAM2, SEPSECS, RPA3, SMAD7, DNAJC28, NPIPB15, TMEM67, GCNT2, SLFN11, LST1, N4BP1, KCNJ18, ZNF30, PNMA8A, GALK2, SLC30A5, PPARA, KRT27, ARID5A, KLHL7, MRPS30, KEAP1, ZNF157, KLF3, VPS4B, LATS2, GLI2, TXNRD1, SGK3, ANKRD37, RABGAP1, WASF2, MARK2, GARNL3, AP1S3, ARSA, PPTC7, S1PR2, ZNF677, TMEM182, TFAP4, ADGRE5, BEST1, ZNF654, TTF1, MAFK, CCDC102A, CRELD2, DKK4, ZNF518B, AMMECR1, HSPB8, PTHLH, AFF1, INA, IRF2, SF3B5, EML2, ISL1, PSENEN, SPRING1, C1QTNF9, DEFB115, MASTL, UROD, ZNF766, FURIN, OR10H4, PIK3C2G, ST8SIA3, DNAJC5B, PPME1, ABCG4, RAB10, FXR1, TMEM47, CACNG4, MYO5C, PIDD1, GOLT1B, PLPPR2, OR13J1, NEK9, SNRPF, KLF5, FOSL2, PLIN2, RAB11FIP5, PRPF38B, FOXO3, DCAF13, RD3, RNF10, KCND2, TESK2, ZAR1, PSG7, PPP3CA, RAB6A, KRTAP19-1, CHD3, ACSL5, ATP6V0A1, POU2AF1, LY6D, OR2AT4, TBC1D7, SETDB1, RPH3AL, TIMP1, MUC17, TCF19, ST3GAL5, ACOT4, PRAG1, ABCC2, TMEM161B, BAD, ZNF655, PAGE1, TFEC, ZNF148, EID3, FEZF1, RFPL1, TEAD3, IQSEC1, S100A7, DR1, CDK18, MED23, NOL11, CLC, TTC36, RSU1, HMCN1, MYL6, ADCY5, ZFYVE1, CCDC174, PTPRK, MMP28, SCML4, ESRP2, PCP2, PTTG1IP, KIF3C, TMEM222, SLC30A8, RELA, SLC4A7, PAK5, KRTAP3-1, TMEM38B, CBFB, IQCN, NDP, ZNF519, RDM1, GAGE2A, GADD45G, BCAT1, SSMEM1, ZMYND8, PTPRO, KIF1A, POLR1D, OR5T2, PRKCSH, TSPAN2, CHUK, TDG, CMTR2, PSG1, NELFB, NRAS, UPP1, OR13H1, ARHGAP6, GAPVD1, CNOT6, SP1, SEMA3F, HIF1AN, SETD5, HOATZ, PCDHGB2, AMOTL2, CAV1, AFG2B, KLHL23, LPO, SLC16A4, ZNF525, POLA2, MYO10, DUS4L, METAP1, ENPP4, CHCHD2, PPWD1, TUBA3C, CPEB4, PI4K2B, FAM180A, OLA1, ACOT1, DLL3, ALOX5AP, EP300, MYL4, DPF3, POLR3G, CCND3, EFCAB14, RRAS2, DDAH1, DOCK5, CEP83, AHSG, APEX1, CLEC1A, PEX10, AGPS, PTRH1, ARHGAP45, SOCS4, TMEM184A, UFSP1, PLEKHG2, L2HGDH, FAM32A, ADAMTSL1, C16orf96, SIMC1, XBP1, KIAA1586, AP1M2, ZUP1, TMPRSS7, RCAN2, EPB41L2, HEATR4, TAF1B, GRK2, GCLM, CDK7, MAPDA, DNM2, NOC4L, FBXO21, H2AC15, RNF214, BAMBI, SOX10, PGAM2, POLDIP3, AADACL3, VCX3B, TMEM258, CHCHD6, MRPL58, PSMB5, SH3BP5L, ATP2C1, PCDHGA9, ST6GAL1, CDHR2, FERMT1, APBB1, WWP1, TEX26, MEF2C, SRF, KLHDC8A, ZCWPW2, TTI2, TPGS2, TGIF1, TENT5C, CCNK, C6orf132, MBNL3, NPAS2, SYVN1, DNAJC15, MAP1S, ALDOB, SIAH3, BCAS2, ACVR2B, SHOC2, FRG2C, ZMYM5, RPL12, RTL3, PSMB7, CDK11B, DIO1, PDCD2, PRSS23, GBF1, KANK4
